Paper: PMC8173099
Gene lists read by software from the paper's tables and supplementary files (Rummagene). Names were converted to human gene symbols, whatever the organism studied; row order is not kept.

Column: Table_2.DOCX-0-Genes
Caption: mRNA levels were analyzed by the 2–ΔΔCT method. The primers sequences are showed in **Supplementary Table 2**  Genes and primers for PCR  Click here for additional data file
Genes (9): GAPDH ITGA5 PLAU SERPINE1 SNAI1 TNFRSF12A TWIST1 ZEB1 ZEB2
